Paper: PMC13398952
Source: Rummagene, which extracts columns of genes from supplementary tables. Genes are given as human symbols even where the study used another organism, and not in the table's order.

Column: MOL2-9999-0-s003.xlsx-Sheet1-Target
Genes (10): PECAM1, PTPRC, FABP4, CD163, CD34, POSTN, SFTPD, MCAM, HOPX, SOX9

Column: MOL2-9999-0-s005.xlsx-primer_sequences_and_conc-Target_gene
Genes (14): KRT17, ABCA3, MKI67, TOP2A, SFTPD, CDC20, SOX9, SOX2, S100A2, RPS14, KRT6A, S100A9, NAPSA, HOPX

Column: MOL2-9999-0-s004.xlsx-Figure_5k-labels
Genes (12): SFTPA2, SFTPD, MKI67, NAPSA, SFTPB, KRT19, TOP2A, ABCA3, S100A9, KRT17, SCGB3A2, HOPX

Column: MOL2-9999-0-s004.xlsx-Figure_7H-gene
Genes (6): TOP2A, SOX9, S100A9, MKI67, CDC20, S100A2

Column: MOL2-9999-0-s004.xlsx-Figure_S4A-driver_gene
Genes (5): ALK, BRAF, KRAS, EGFR, ROS1

Column: MOL2-9999-0-s004.xlsx-Figure_S5f-Gene
Genes (16): AQP4, TP63, S100A9, NAPSA, KRT6A, DAPL1, KRT5, SFTPB, S100A2, HOPX, STMN1, KRT17, KRT14, ABCA3, SFTPD, SCGB3A2

Column: MOL2-9999-0-s004.xlsx-Figure_S7C-variable; MOL2-9999-0-s004.xlsx-Figure_S7D-variable
Genes (7): S100A2, CDC20, KRT17, MKI67, S100A9, TOP2A, SOX9
